Paper: PMC11440694
Gene lists read by software from the paper's tables and supplementary files (Rummagene). Names were converted to human gene symbols, whatever the organism studied; row order is not kept.

Column: 12935_2024_3515_MOESM1_ESM.docx-0-Gene_Symbol
Genes (11): CCL18 CCL20 CCL25 CCL3 CCL4 CCL5 CCL8 GAPDH GATA3 IL13 TK1
